Paper: PMC10287711 (part 4 of 4)
Gene lists read by software from the paper's tables and supplementary files (Rummagene). Names were converted to human gene symbols, whatever the organism studied; row order is not kept.

Column: 41467_2023_39287_MOESM13_ESM.xlsx-Tumor_Stroma-Gene_names
Genes (1974): A1BG A2M AARS1 ABCD1 ABCD3 ABCE1 ABCF1 ABCF3 ABHD10 ABHD11 ABHD12 ABHD14B ABHD16A ABI1 ABI3 ABRACL ACAA1 ACAA2 ACAD8 ACAD9 ACADM ACADVL ACAP1 ACAT1 ACBD3 ACIN1 ACLY ACO1 ACO2 ACOT7 ACOT9 ACOX3 ACP1 ACP2 ACP5 ACSL1 ACTB ACTC1 ACTN1 ACTN4 ACTR1A ACTR2 ACTR3 ACY1 ADAR ADD3 ADPGK ADPRH ADPRS ADRM1 ADSL ADSS2 AEBP1 AFG3L2 AGA AGL AGR2 AGRN AGT AGTRAP AHCY AHCYL1 AHNAK AHNAK2 AHSA1 AHSG AIF1 AIFM1 AIMP1 AIMP2 AIP AK1 AK2 AK3 AKR1A1 AKR1B1 AKR1C2 AKR7A2 ALAD ALB ALDH16A1 ALDH18A1 ALDH1A1 ALDH1A3 ALDH1B1 ALDH1L2 ALDH2 ALDH5A1 ALDH7A1 ALDH9A1 ALDOA ALDOC ALG5 ALOX5 ALOX5AP ALPL ALYREF AMBP AMDHD2 AMPD2 ANKFY1 ANKRD22 ANP32A ANP32B ANP32E ANPEP ANXA1 ANXA11 ANXA3 ANXA4 ANXA5 ANXA6 ANXA7 AOC3 AP1B1 AP1G1 AP2A1 AP2A2 AP2B1 AP2M1 AP2S1 AP3B1 AP3M1 APBB1IP APCS APEH APEX1 API5 APMAP APOA1 APOA2 APOA4 APOB APOC3 APOD APOE APOH APOL2 APPL1 APRT ARAP1 ARCN1 ARF4 ARFGAP3 ARFIP1 ARHGAP1 ARHGAP4 ARHGAP45 ARHGDIA ARHGDIB ARHGEF1 ARHGEF2 ARL1 ARL3 ARL6IP5 ARL8A ARL8B ARPC1B ARPC2 ARPC3 ARPC5 ARPC5L ARSA ASAH1 ASNS ASPH ASPN ASS1 ATIC ATL3 ATP13A1 ATP1A1 ATP1B3 ATP2A2 ATP2A3 ATP5F1A ATP5F1B ATP5F1C ATP5F1D ATP5IF1 ATP5ME ATP5MG ATP5PB ATP5PD ATP5PF ATP5PO ATP6V0A1 ATP6V0D1 ATP6V1A ATP6V1B2 ATP6V1C1 ATP6V1D ATP6V1E1 ATP6V1G1 ATP6V1H AZGP1 AZU1 B2M B4GALT5 BACC1 BAG6 BANF1 BAX BCAP31 BDH2 BGN BID BKGD BLMH BLVRA BLVRB BOLA2 BOP1 BPNT1 BRK1 BSG BST1 BUB3 BZW2 C1QA C1QB C1QC C1R C1S C2 C3 C4A C4B C4BPA C8A C8B C8G C9 CA1 CACNA1A CACYBP CAD CALD1 CALML5 CALR CALU CAMP CAND1 CANX CAP1 CAPG CAPN1 CAPN2 CAPNS1 CAPZA1 CAPZA2 CAPZB CARHSP1 CARS1 CASKIN2 CASP1 CASP14 CASP3 CAT CAVIN1 CAVIN3 CBR1 CBR3 CBX3 CCAR2 CCDC124 CCDC137 CCDC22 CCDC47 CCT2 CCT3 CCT4 CCT5 CCT6A CCT7 CCT8 CD14 CD163 CD2 CD276 CD38 CD44 CD59 CD5L CD74 CD99 CDC37 CDC42 CDC5L CDH1 CDIPT CDK5RAP3 CDV3 CELF2 CFB CFH CFL1 CHCHD3 CHMP2A CHMP3 CHMP4A CHMP4B CHMP6 CHORDC1 CHP1 CHTOP CIAO2A CILP CIRBP CISD2 CKAP4 CKB CKMT1A CLEC11A CLEC3B CLIC1 CLIC2 CLIC4 CLPB CLPTM1 CLTA CLTB CLTC CLU CMA1 CMPK1 CMPK2 CNBP CNDP2 CNIH4 CNN1 CNN2 CNN3 CNOT1 CNOT12 CNPY2 COASY COG3 COL10A1 COL11A1 COL12A1 COL14A1 COL15A1 COL18A1 COL1A1 COL1A2 COL2A1 COL3A1 COL4A1 COL4A2 COL5A1 COL5A3 COL6A1 COL6A2 COL6A3 COL8A1 COLGALT1 COMMD10 COMMD2 COMP COMT COPA COPB1 COPB2 COPE COPG1 COPS3 COPS4 COPS7A COPS8 COPZ1 CORO1A CORO1B CORO1C CORO7 COTL1 COX4I1 COX5A COX5B COX6B1 COX7A2 COXFA4 CP CPA3 CPB2 CPNE1 CPNE3 CPOX CPPED1 CPQ CPSF1 CPSF3 CPSF6 CPT1A CPT2 CPVL CRABP2 CRIP2 CRK CRKL CROCC CRTAP CRYAB CRYZ CS CSDE1 CSE1L CSK CSNK2B CSRP1 CSRP2 CSTB CTBP1 CTHRC1 CTNNA1 CTNNB1 CTNND1 CTPS1 CTSA CTSB CTSC CTSD CTSG CTSS CTSZ CTTN CUTA CWC15 CYB5A CYB5B CYB5R1 CYB5R3 CYBA CYBB CYC1 CYCS CYP1B1 CYRIB CZIB DAD1 DARS1 DARS2 DAZAP1 DBI DBN1 DBNL DCLK1 DCN DCPS DCTN1 DCTN2 DCTN3 DCTPP1 DCXR DDAH1 DDAH2 DDB1 DDOST DDRGK1 DDX1 DDX17 DDX21 DDX39A DDX39B DDX46 DDX5 DDX6 DECR1 DEK DERA DERL1 DES DFFA DHRS7 DHX15 DHX9 DIABLO DKC1 DLAT DLD DLST DNAJB1 DNAJB11 DNASE2 DNM1L DNM2 DNPEP DNPH1 DPM1 DPM3 DPP3 DPP4 DPP7 DPT DPYD DPYSL2 DPYSL3 DR1 DRG1 DSC2 DSG1 DSP DSTN DTD1 DTX3L DTYMK DUSP23 DYNC1H1 DYNC1I2 DYNC1LI2 ECH1 ECHS1 ECI1 ECM1 ECPAS EDF1 EEF1B2 EEF1D EEF1G EEF2 EFEMP1 EFEMP2 EFHD1 EFHD2 EFTUD2 EHD1 EHD2 EHD4 EIF2AK2 EIF2B4 EIF2B5 EIF2S1 EIF2S2 EIF3A EIF3B EIF3D EIF3E EIF3F EIF3G EIF3I EIF3J EIF3K EIF3L EIF3M EIF4A1 EIF4A2 EIF4A3 EIF4B EIF4E EIF4G1 EIF4G2 EIF4H EIF5 EIF6 ELANE ELAVL1 ELMO2 ELN ELOB EMC1 EMC2 EMD EMILIN1 EMILIN2 EML2 EML4 ENDOD1 ENG ENO1 ENO2 ENTPD1 EPB41L2 EPB41L3 EPHX1 EPN1 EPPK1 EPRS1 EPS15 EPX ERAP1 ERAP2 ERGIC1 ERH ERLEC1 ERO1A ERP29 ERP44 ESD ESYT1 ESYT2 ETF1 ETFA ETFB ETHE1 EVL EWSR1 EZR F11R F12 F13A1 F2 F8A1 FABP4 FABP5 FAF2 FAH FAM114A1 FAM120A FAM3C FAP FARSA FARSB FASN FAT4 FBF1 FBL FBLL1 FBLN1 FBLN2 FBLN5 FBN1 FBP1 FCER1G FCGRT FDPS FERMT2 FERMT3 FGA FGB FGG FH FHL3 FIS1 FKBP10 FKBP11 FKBP1A FKBP2 FKBP3 FKBP4 FKBP9 FLG2 FLII FLNA FLNB FLNC FLOT1 FLOT2 FMNL1 FMOD FN1 FN3KRP FNTA FSCN1 FTH1 FTL FUBP1 FUBP3 FUCA1 FUS FXR1 G3BP1 G6PD GAA GALE GALK1 GALM GALNT2 GANAB GAPDH GART GBE1 GBP1 GBP4 GBP5 GC GCA GCN1 GDI1 GDI2 GET3 GFM1 GFPT1 GFUS GGCT GGT5 GHDC GIGYF2 GIMAP4 GIMAP7 GIT1 GLA GLB1 GLG1 GLIPR2 GLO1 GLOD4 GLRX GLRX3 GLS GLUL GM2A GMFB GMFG GMIP GMPPA GMPPB GMPS GNA11 GNA13 GNAI2 GNAQ GNAS GNB1 GNB2 GNB4 GNG12 GNPDA1 GNS GOLGA2 GOLT1B GORASP2 GOT1 GOT2 GPD2 GPI GPNMB GPR142 GPS1 GPX1 GPX3 GPX4 GRB2 GRHPR GRN GSDMD GSDME GSN GSR GSS GSTK1 GSTM3 GSTO1 GSTP1 GTPBP1 GUK1 GUSB GYG1 GZMK H1-0 H1-10 H1-2 H1-3 H1-4 H1-5 H3-7 H4C1 H6PD HAAO HADH HADHA HADHB HAGH HARS1 HBA1 HBB HBD HCFC1 HCLS1 HDDC3 HDGF HDLBP HEBP1 HEBP2 HEXA HEXB HFE HINT1 HINT2 HK1 HK3 HLA-A HLA-B HLA-C HLA-DPA1 HLA-DPB1 HLA-DQB1 HLA-DRA HLA-DRB1 HLA-DRB4 HLA-DRB5 HLA-F HM13 HMGB2 HMGN2 HMGN4 HMOX1 HMOX2 HNRNPA0 HNRNPA2B1 HNRNPA3 HNRNPAB HNRNPC HNRNPD HNRNPDL HNRNPF HNRNPH1 HNRNPH2 HNRNPH3 HNRNPK HNRNPL HNRNPM HNRNPR HNRNPU HNRNPUL1 HP HP1BP3 HPRT1 HPX HRG HRNR HS1BP3 HSD17B10 HSD17B11 HSD17B4 HSDL1 HSDL2 HSP90AA1 HSP90AB1 HSP90B1 HSPA14 HSPA2 HSPA4 HSPA5 HSPA8 HSPA9 HSPB1 HSPD1 HSPG2 HSPH1 HTT HUWE1 HVCN1 HYOU1 IAH1 IARS1 IARS2 ICAM1 ICAM3 IDH1 IDH2 IDH3A IDH3B IFI16 IFI30 IFI35 IFIT1 IFIT3 IGF2R IGFALS IGFBP3 IGFBP7 IKBIP IL16 IL4I1 ILF2 ILF3 ILK IMMT IMP3 IMPDH2 INF2 INPP4A IPO5 IPO7 IQGAP1 IQGAP2 IRF9 IRGQ ISG15 ISG20 ISLR ISOC1 ISOC2 IST1 ITGA11 ITGA5 ITGAL ITGAM ITGAV ITGB1 ITGB2 ITGB5 ITIH1 ITIH2 ITIH4 ITPA JCHAIN JPT1 JUP KARS1 KATNAL2 KCNAB2 KCTD12 KHDRBS1 KHSRP KIF13B KIF5B KLKB1 KNG1 KPNA2 KPNB1 KPRP KRT1 KRT10 KRT14 KRT16 KRT17 KRT18 KRT2 KRT5 KRT6A KRT7 KRT8 KRT9 KYAT3 KYNU LAMA4 LAMA5 LAMB1 LAMB2 LAMC1 LAMP1 LAMP2 LAMTOR1 LAMTOR4 LAMTOR5 LAP3 LARP1 LARS1 LASP1 LBP LBR LCP1 LDHA LDHB LEMD2 LGALS1 LGALS3 LGALS3BP LGMN LHPP LIMS1 LIN7C LMAN1 LMAN2 LMCD1 LMNA LMNB1 LMNB2 LONP1 LOX LPCAT2 LPP LPXN LRBA LRCH4 LRG1 LRP1 LRP8 LRPPRC LRRC15 LRRC47 LRRC59 LRRFIP1 LSM1 LSM2 LSM3 LSM4 LSM5 LSM7 LSM8 LSP1 LSS LTA4H LTBP2 LTF LUC7L2 LUM LXN LYN LYPLA1 LYPLA2 LYPLAL1 LYZ M6PR MACF1 MACROH2A1 MACROH2A2 MAGOH MAGOHB MAGT1 MAL2 MAN2A1 MAN2B1 MANF MAP1B MAP4 MAPK1 MAPK14 MAPK1IP1L MAPK3 MAPRE1 MARCKS MAST3 MAT2A MAT2B MATR3 MAVS MBD2 MCCC2 MCM3 MCM5 MDH1 MDH2 ME2 MECP2 MESD METAP1 MFAP2 MFAP4 MFAP5 MGAT1 MGST2 MGST3 MICAL1 MIF MLEC MMP14 MMP16 MMP2 MMP9 MNDA MOGS MPDU1 MPG MPO MPST MRC1 MRC2 MRI1 MROH1 MRPL23 MRPS34 MSN MT-CO2 MTAP MTCH2 MTDH MTHFD1 MTPN MVD MVP MX1 MX2 MXRA5 MYADM MYDGF MYG1 MYH10 MYH14 MYH9 MYL6 MYL9 MYLK MYO1B MYO1C MYO1D MYO1F MYO1G MYO6 MYOF MZB1 NAA15 NAA20 NAAA NACA NADK2 NAE1 NAGK NAMPT NANS NAP1L1 NAP1L4 NAPA NAPRT NARS1 NASP NAT1 NAXE NCBP2AS2 NCEH1 NCF4 NCKAP1L NCLN NDRG1 NDUFA10 NDUFA13 NDUFA2 NDUFA9 NDUFB10 NDUFB4 NDUFB5 NDUFB9 NDUFS1 NDUFS3 NDUFS8 NDUFV1 NDUFV2 NECAP2 NEK9 NENF NES NFKB1 NGLY1 NHERF1 NIBAN1 NIBAN2 NID1 NID2 NIPSNAP1 NIPSNAP2 NIT1 NIT2 NLN NME3 NNMT NNT NOLC1 NONO NOP2 NOP56 NOP58 NPEPPS NPLOC4 NPM1 NPM3 NPNT NPTN NRBP1 NRM NSDHL NSF NSFL1C NSUN2 NTPCR NUCB1 NUCB2 NUCLEOLIN NUDT21 NUDT5 NUMA1 NUP133 NUP155 NUP210 NUP35 NUP93 NUTF2 NXN OAS2 OAS3 OAT OBSCN OFD1 OGDH OGFR OGN OLA1 OLFML1 OLFML3 ORM1 ORM2 OSBP OSBPL9 OSTC OSTF1 OTUB1 OXSR1 P3H1 P3H3 P3H4 P4HA1 P4HA2 P4HB PA2G4 PABPC1 PABPN1 PACSIN2 PADI2 PAFAH1B1 PAFAH1B2 PAFAH1B3 PAICS PAK2 PALLD PAPSS2 PARK7 PARP1 PARP10 PARP14 PARP4 PARVA PAXX PBDC1 PCBD1 PCBP1 PCBP2 PCK2 PCMT1 PCNA PCOLCE PCYOX1 PDAP1 PDCD10 PDCD4 PDCD5 PDCD6 PDCD6IP PDGFRB PDHA1 PDHB PDIA3 PDIA4 PDIA6 PDK1 PDK3 PDLIM1 PDLIM2 PDLIM3 PDLIM4 PDLIM5 PDLIM7 PDXDC1 PDXK PEA15 PEBP1 PECAM1 PEF1 PELP1 PEPD PFDN2 PFKL PFKP PFN1 PFN2 PGAM1 PGAM5 PGD PGK1 PGLS PGM1 PGM2 PGM3 PGRMC1 PGRMC2 PHB1 PHB2 PHGDH PHPT1 PI4K2A PICALM PIGK PIGR PIN1 PIP PIP4K2A PIP4K2C PITHD1 PITPNB PKM PKN1 PLCG2 PLD3 PLEC PLEK PLEKHO2 PLG PLIN3 PLOD1 PLOD3 PLP2 PLPBP PLS3 PLSCR1 PLTP PLXDC2 PLXNB2 PML PMM2 PMPCB PMVK PNP PNPLA6 PNPO PODN POLDIP3 POR POSTN POTEE PPA1 PPAT PPCS PPIA PPIB PPID PPIL3 PPM1A PPM1F PPM1G PPP1CA PPP1CB PPP1CC PPP1R11 PPP1R12A PPP1R14B PPP1R18 PPP1R7 PPP1R9B PPP2R1A PPP2R5D PPP3CA PPP4C PPP6C PPT1 PRAF2 PRCP PRDX1 PRDX2 PRDX3 PRDX4 PRDX5 PRDX6 PRELP PREP PRG2 PRKAA1 PRKACA PRKAR1A PRKAR2A PRKCSH PRKDC PRKRA PRMT1 PRMT5 PRPF19 PRPF8 PRPSAP1 PRRC1 PRTN3 PSAP PSIP1 PSMA1 PSMA2 PSMA3 PSMA4 PSMA5 PSMA6 PSMB1 PSMB10 PSMB2 PSMB3 PSMB4 PSMB5 PSMB6 PSMB8 PSMB9 PSMC1 PSMC2 PSMC3 PSMC4 PSMC5 PSMC6 PSMD1 PSMD11 PSMD12 PSMD13 PSMD14 PSMD2 PSMD3 PSMD4 PSMD5 PSMD6 PSMD7 PSMD8 PSMD9 PSME1 PSME2 PSME3 PSMG1 PSPC1 PSPH PTBP1 PTDSS1 PTGES2 PTGES3 PTGIS PTK7 PTMA PTPA PTPN1 PTPN6 PTPRC PUF60 PURA PURB PWP2 PXDN PYCARD PYCR1 PYGB PYGL PYM1 QDPR QKI QNG1 QPRT QSOX1 RAB10 RAB14 RAB18 RAB1B RAB21 RAB27A RAB3GAP2 RAB5A RAB5B RAB5C RAB6C RAB7A RAB8A RAB8B RAC2 RACK1 RAD23A RAD23B RADIL RAE1 RALY RAN RANBP1 RANBP2 RAP1GDS1 RARS1 RASAL3 RBBP4 RBM14 RBM25 RBM3 RBM39 RBM4 RBM8A RBP4 RCC1 RCC2 RCN1 RCN3 RDH11 RECQL REG3A RELA RENBP RER1 RETREG3 RFTN1 RHOA RHOC RHOG RIDA RIGI RMDN3 RNASE2 RNASE3 RNF213 RNH1 RNPEP RO60 RPA1 RPL10 RPL10A RPL11 RPL12 RPL13 RPL13A RPL14 RPL15 RPL18 RPL18A RPL19 RPL21 RPL22 RPL23 RPL23A RPL24 RPL27 RPL27A RPL28 RPL29 RPL3 RPL30 RPL31 RPL32 RPL34 RPL35 RPL35A RPL36 RPL37A RPL38 RPL4 RPL5 RPL6 RPL7 RPL7A RPL8 RPL9 RPLP1 RPLP2 RPN1 RPN2 RPRD1B RPS10 RPS11 RPS12 RPS13 RPS14 RPS15 RPS15A RPS16 RPS17 RPS18 RPS19 RPS2 RPS20 RPS21 RPS23 RPS24 RPS25 RPS28 RPS29 RPS3 RPS3A RPS4X RPS5 RPS6 RPS7 RPS8 RPS9 RPSA RRAS RRBP1 RRM2 RSL1D1 RSU1 RTCA RTCB RTN4 RTRAF RUVBL1 RUVBL2 S100A10 S100A11 S100A4 S100A6 S100A8 S100A9 S100P SACM1L SAE1 SAFB SAMHD1 SAMM50 SAR1A SARNP SART1 SBDS SCAMP2 SCAMP3 SCARB2 SCFD1 SCRN1 SDHA SDHB SEC11A SEC11C SEC13 SEC16A SEC22B SEC23A SEC23B SEC24A SEC24C SEC31A SEC61A1 SEC61B SEC61G SEC62 SELENBP1 SELENOF SELENOH SEPTIN1 SEPTIN11 SEPTIN2 SEPTIN6 SEPTIN7 SEPTIN8 SEPTIN9 SERBP1 SERPINA1 SERPINA3 SERPINB1 SERPINB6 SERPINB9 SERPINC1 SERPIND1 SERPINF1 SERPING1 SERPINH1 SF1 SF3A1 SF3A2 SF3A3 SF3B1 SF3B2 SF3B3 SF3B4 SF3B6 SFN SFPQ SFXN1 SFXN3 SGPL1 SH3BGRL SH3BGRL3 SH3BP1 SH3GL1 SH3GLB1 SH3KBP1 SHMT2 SIGLEC1 SIPA1 SLC12A5 SLC16A3 SLC1A5 SLC25A1 SLC25A11 SLC25A12 SLC25A13 SLC25A24 SLC25A3 SLC25A5 SLC25A6 SLC2A1 SLC30A7 SLC3A2 SLC4A1 SLC75A1 SLIRP SMAP2 SMARCC1 SMARCE1 SMC1A SMC3 SMU1 SNAP23 SNAPIN SND1 SNRNP200 SNRNP70 SNRPA SNRPA1 SNRPB2 SNRPD1 SNRPD2 SNRPD3 SNRPE SNRPF SNTB2 SNU13 SNX1 SNX12 SNX2 SNX3 SNX4 SNX5 SNX6 SOD1 SOD2 SOD3 SORD SPARC SPCS2 SPCS3 SPN SPR SPTAN1 SPTBN1 SQOR SRI SRM SRP14 SRP54 SRP68 SRP72 SRPRA SRPRB SRPX SRPX2 SRRM2 SRRT SRSF1 SRSF10 SRSF11 SRSF2 SRSF3 SRSF6 SRSF7 SRSF9 SSB SSBP1 SSR1 SSR3 SSR4 SSRP1 STAB1 STAT1 STAT2 STAT3 STING1 STIP1 STK10 STK4 STMN1 STOM STOML2 STRAP STT3A STT3B STX12 STX7 STX8 STXBP2 SUB1 SUCLG2 SUGT1 SULF1 SUMF2 SUN2 SURF4 SYK SYNCRIP SYNGR2 SYPL1 TAB1 TAGLN TAGLN2 TALDO1 TAP1 TAP2 TAPBP TARDBP TARS1 TAX1BP3 TBC1D15 TBCA TBCB TBCD TBL2 TBXAS1 TCERG1 TCF25 TCIRG1 TCP1 TECR TES TF TFAM TFG TFRC TGFB1I1 TGFBI TGM2 TGM3 THBS1 THBS2 THEMIS2 THRAP3 THUMPD1 THY1 TIMM13 TIMM50 TIMM8A TIMP1 TIMP3 TIPRL TKFC TKT TLN1 TM9SF2 TM9SF3 TMCO1 TMED1 TMED10 TMED2 TMED4 TMED9 TMEM109 TMEM198 TMEM205 TMEM258 TMEM33 TMEM43 TMOD3 TMPO TMSB10 TMSB4X TMT1A TMX1 TNC TNFAIP2 TNFAIP8 TNS1 TNS3 TOLLIP TOM1 TOMM20 TOMM6 TOP2B TOR1A TOR1AIP1 TP53I3 TPD52 TPD52L2 TPI1 TPM1 TPM2 TPM3 TPM4 TPP1 TPP2 TPR TPT1 TRA2A TRA2B TRADD TRAM1 TRAP1 TRAPPC3 TRIM23 TRIM25 TRIM28 TRMT112 TSG101 TSN TSPO TST TSTD1 TTLL12 TTR TUBA1B TUBA1C TUBA4A TUBB TUBB3 TUBB4A TUBB4B TUBB6 TUFM TWF1 TWF2 TXN TXNDC17 TXNDC5 TXNL1 TXNRD1 TYMP U2AF2 UAP1L1 UBA1 UBA2 UBA7 UBAP2L UBE2K UBE2L6 UBE2M UBQLN1 UBR4 UBTF UBXN1 UCHL1 UCHL3 UCHL5 UFC1 UFD1 UFL1 UFM1 UGDH UGGT1 UGP2 UNC80 UPF1 UQCRB UQCRC1 UQCRC2 UQCRH UQCRQ UROD USO1 USP10 USP14 USP5 UTS2 VAC14 VAMP2 VAMP7 VAMP8 VAPA VARS1 VASP VAT1 VAV1 VCAN VCL VCP VDAC1 VDAC2 VIM VKORC1 VPS13C VPS18 VPS26A VPS26B VPS35 VPS41 VTA1 VTN VWA1 VWA5A VWF WARS1 WAS WASF2 WASHC5 WDFY1 WDR1 WIPF1 XIRP1 XPNPEP1 XPO1 XRCC5 XRCC6 XRN2 XTBD1 YARS1 YBX1 YKT6 YWHAB YWHAE YWHAG YWHAH YWHAQ YWHAZ ZC3H15 ZC3HAV1 ZW10 ZYX ZZEF1

Column: 41467_2023_39287_MOESM5_ESM.xlsx-Supplementary_Data_2-Unnamed_1
Caption: We focused on secreted proteins being increased by hypoxia (hypoxome) (Fig. **2**)  Supplementary Data 2
Genes (82): AARS1 ABRACL ACO1 ACP1 ACY1 AGT AK2 ALDH9A1 B2M BCAS1 CALU CD81 CHI3L1 CLTC CNDP2 COL5A1 COMT COPE COX6B1 CRYZ DENR DNASE2 EIF1AX ERH EZR FAH FASN FBP1 FH FUCA1 GCSH GDI2 GFPT2 GFUS GGCT GLO1 GOT1 GPI GRB2 HNRNPA0 HNRNPA1 HNRNPD HNRNPH3 HSP90AA1 HSPE1 HSPH1 IDH1 IDH2 IGFBP5 LAMP1 LASP1 MDH1 MDH2 ME1 MYL6 NANS NME1 NME2 NPM3 NUTF2 P4HB PCMT1 PDLIM1 PDLIM5 PFDN2 PGK1 PGM3 PPA2 PRDX4 PRDX5 RNH1 S100A11 S100A4 SET SLC3A2 SMS SNRPD2 SUCLG2 TPM3 TXN USP14 VASP
